Paper: PMC12218227
Gene lists read by software from the paper's tables and supplementary files (Rummagene). Names were converted to human gene symbols, whatever the organism studied; row order is not kept.

Column: 41598_2025_Article_7989.nxml-Table_3-Protein; 41598_2025_7989_MOESM1_ESM.docx-1-Protein
Genes (10): ADAMTS7, CD40, FGF9, LRP1, MAP2K5, MRC2, PSMA4, PSMC3, PSRC1, SCARA3

Column: 41598_2025_7989_MOESM1_ESM.docx-0-Gene
Genes (9): ADAMTS8, IQCH, LRP1, MRC2, NEURL2, STK36, SUGCT, TDRD10, THBS2

Column: 41598_2025_7989_MOESM2_ESM.txt--S
Genes (65): ACACA, ACSM6, ADAMTS7, ADAMTS8, AMT, BBOF1, C15orf61, CCDC80, CD40, CETP, CHMP1A, CHRNA5, CNTRL, DNLZ, F7, FAM117B, FGF9, GAS2L1, HHIPL1, HIPK4, IFT54, IL12RB1, IL6R, INA, IQCH, IQUB, LIPA, LOXL1, LRP1, MAP2K5, MFSD6, MRC2, MST1, NBEAL1, NEMP1, NEURL2, NICN1, NOC3L, OGFOD3, PABPC4, PHF19, PLCD4, PLCE1, PLTP, POFUT4, PSMA4, PSMC3, PSRC1, SCAMP5, SCARA3, SEMA3F, SKOR1, SLC39A13, SLK, STK36, SUGCT, TCTA, TDRD10, THBS2, TNS2, TRAF1, UPF3A, USP37, WFDC3, ZSWIM8

Column: 41598_2025_7989_MOESM3_ESM.csv--protein
Genes (59): ACACA, ADAMTS7, ADAMTS8, AMT, BBOF1, C15orf61, CCDC80, CD40, CETP, CHMP1A, CHRNA5, CNTRL, DNLZ, F7, FAM117B, FGF9, GAS2L1, HHIPL1, IFT54, IL12RB1, IL6R, IQCH, IQUB, LIPA, LOXL1, LRP1, MAP2K5, MRC2, MST1, NBEAL1, NEMP1, NEURL2, NICN1, NOC3L, OGFOD3, PABPC4, PHF19, PLCD4, PLCE1, PLTP, PSMA4, PSMC3, PSRC1, SCARA3, SEMA3F, SKOR1, SLC39A13, SLK, STK36, SUGCT, SYPL2, TDRD10, THBS2, TNS2, TRAF1, UPF3A, USP37, WFDC3, ZSWIM8

Column: 41598_2025_7989_MOESM8_ESM.csv--ensg
Genes (46): AAGAB, ACSM6, ADK, AGPAT4, AP3M1, ATXN7L2, BUD13, C15orf61, CAMK2G, CHCHD1, CYB561D1, EID1, EPHA5, HELLS, HERPUD1, HYKK, INHBA, IQCH, IREB2, MAP2K5, MTAP, NDST2, NOC3L, PACRG, PLTP, POFUT4, PRKN, PSMA4, PSME3IP1, RSPRY1, SARS1, SECISBP2L, SIK3, SKOR1, SLC12A3, SLC22A1, SLC22A3, SLC35G1, SUGCT, SYPL2, TBC1D12, TMEM154, WFDC3, ZPR1, ZSWIM3, ZSWIM8

Column: 41598_2025_7989_MOESM8_ESM.csv--symbol; 41598_2025_7989_MOESM8_ESM.csv--HUGO
Genes (45): AAGAB, ACSM6, ADK, AGPAT4, AP3M1, ATXN7L2, BUD13, C15orf61, CAMK2G, CHCHD1, CYB561D1, EID1, EPHA5, HELLS, HERPUD1, HYKK, INHBA, IQCH, IREB2, MAP2K5, MTAP, NDST2, NOC3L, PACRG, PLTP, POFUT4, PRKN, PSMA4, PSME3IP1, RSPRY1, SECISBP2L, SIK3, SKOR1, SLC12A3, SLC22A1, SLC22A3, SLC35G1, SUGCT, SYPL2, TBC1D12, TMEM154, WFDC3, ZPR1, ZSWIM3, ZSWIM8

Column: 41598_2025_7989_MOESM9_ESM.csv--gene; 41598_2025_7989_MOESM9_ESM.csv--symbol
Genes (20): ACSM6, ADAMTS7, ADAMTS8, C15orf61, CETP, CHRNA5, FGF9, IL6R, IQCH, MAP2K5, NOC3L, PLTP, POFUT4, PSMA4, PSRC1, SKOR1, SUGCT, SYPL2, WFDC3, ZSWIM8
